Source: Rummagene, which extracts columns of genes from supplementary tables. Genes are given as human symbols even where the study used another organism, and not in the table's order.

Genes (6): MMP9 EGFR HGF MMP10 BMP7 CCN2
Column: ijms-25-08607.nxml-Table_1-Target

Paper: PMC11354376
